Paper: PMC9558685
Gene lists read by software from the paper's tables and supplementary files (Rummagene). Names were converted to human gene symbols, whatever the organism studied; row order is not kept.

Column: CAC2-42-1032-s001.docx-1-Gene
Caption: between July 2013 and September 2017. Their clinicopathological characteristics are presented in Supplementary Table **S1**  Supporting Information  Click here for additional data file
Genes (13): CCNE1, CDC27, CTBP2, GOLGA6L2, LRP1B, MUC19, PLEKHF1, RGS3, SLC25A5, TP53, TTN, VSTM2B, ZNF43

Column: CAC2-42-1032-s001.docx-2-Gene
Caption: between July 2013 and September 2017. Their clinicopathological characteristics are presented in Supplementary Table **S1**  Supporting Information  Click here for additional data file
Genes (15): ARID1A, CDKN2A, CSMD1, CSMD3, FAT4, FLG, HMCN1, KMT2D, LRP1B, MUC16, PCLO, RYR2, SYNE1, TP53, TTN
